Paper: PMC4996375
Source: Rummagene, which extracts columns of genes from supplementary tables. Genes are given as human symbols even where the study used another organism, and not in the table's order.

Column: microarrays-04-00324.nxml--Gene_Code
Caption: The final list of 56 gene codes (**Table 1**)  Genes of Interest. The genes in the table above were found to significantly associate with survival time from stage III ovarian cancerDCNEDNRAGLT8D2IGF2MFAP4PDZRN3PKD2SEMA3CIGFBP6LDB2NAV3NDNOLFML3PCDH17PJA2PPFIBP1RARRES2SFRP4BMP4HNRPDLLRRC17MAP4K4PPP3CACOLEC12IGFBP3TNFAIP6BACH1INTS5TNFRSF14ZFHX4EFNB3FYNFZD7SCAMP1TMEM45ANCOR1BACH2HIST1H3ACLIP3GULP1PTPRESPAG9SPCS3CTBP2CDC25BGJB1DCTDHBDSLC11A2TPM2ZNF45FHOD3H2AFVFKBP14SMC3WTAP
Genes (56): BACH1, BACH2, BMP4, CDC25B, CLIP3, COLEC12, CTBP2, DCN, DCTD, EDNRA, EFNB3, FHOD3, FKBP14, FYN, FZD7, GJB1, GLT8D2, GULP1, H2AZ2, H3C1, HBD, HNRNPDL, IGF2, IGFBP3, IGFBP6, INTS5, LDB2, LRRC17, MAP4K4, MFAP4, NAV3, NCOR1, NDN, OLFML3, PCDH17, PDZRN3, PJA2, PKD2, PPFIBP1, PPP3CA, PTPRE, RARRES2, SCAMP1, SEMA3C, SFRP4, SLC11A2, SMC3, SPAG9, SPCS3, TMEM45A, TNFAIP6, TNFRSF14, TPM2, WTAP, ZFHX4, ZNF45
